Gene lists read by software from the paper's tables and supplementary files (Rummagene). Names were converted to human gene symbols, whatever the organism studied; row order is not kept.

Genes (36): CCN2, CD74, CHP2, CLEC11A, CSF3, DEFB1, FABP5, FAM3B, FAM3D, GDF15, GPHA2, GRP, HLA-DMB, HLA-DPA1, IL1RN, IL20RB, LCN2, MASP1, MCHR1, MTNR1A, NAMPT, OGN, PTGDS, S100A11, S100A12, S100A14, S100A2, S100A8, S100A9, SAA2, SERPINA3, SLPI, TNFRSF25, TPM2, TYROBP, VIM
Column: CMMM2022-8030243.nxml--Symbol
Caption: second most significant module was identified by MCODE with 5 nodes and 20 edges (**Table 3**)  The second most significant module in the PPI networkIL1RNLCN2S100A8S100A12S100A9

Genes (5): IL1RN, LCN2, S100A12, S100A8, S100A9
Column: CMMM2022-8030243.nxml--Gene
Caption: second most significant module was identified by MCODE with 5 nodes and 20 edges (**Table 3**)  The second most significant module in the PPI networkIL1RNLCN2S100A8S100A12S100A9

Paper: PMC9307363
